Paper: PMC9872116
Gene lists read by software from the paper's tables and supplementary files (Rummagene). Names were converted to human gene symbols, whatever the organism studied; row order is not kept.

Column: Table_8.xlsx-Sheet1-TableS8_Overall_survival_associated_autophagy_apoptosis_and_pyroptosis-related_genes
Caption: autophagy, apoptosis and pyroptosis-related genes using univariate Cox regression analysis in TCGA dataset ( **Supplemental Table 8**)  Click here for additional data file
Genes (48): ATG4B ATG5 ATG9B BAK1 BCAP31 BCL2 CDKN2A CFLAR CSF2RB CSNK2A2 CYCS DYNC1I1 DYNC1I2 EXOG FADD FNTA GZMB HSP90AA1 IKBKB IRF4 LTA MAP1LC3A MAP1LC3B MAP3K14 MVB12A MVB12B NLRP1 PIK3R3 PRKN PSMC1 PSMD10 PSMD11 PSMD12 PSMD14 PSMD7 RRAGA STK24 TFDP1 TNFRSF25 TP73 TRAF1 TSG101 TUBA3D VDAC1 VPS37C YWHAG YWHAQ ZBP1

Column: Table_10.xlsx-KEGG-high_CDI_subgroup-Unnamed_7
Caption: CDI subgroup were rarely enriched in immune functions-related pathways ( Figures 5B, C and **Supplemental Table 10**)  Click here for additional data file
Genes (13): ABCC12 AGTR2 AMY2A CCKBR DDC FABP4 GABRA5 NOG NPY OR51B5 RSPO4 SLC18A3 TTN

Column: Table_6.xlsx-CDI-1_Coefficients_of_genes_for_cell_death_index
Caption: model, respectively. The coefficients of the genes to construct respective indices were shown in **Supplemental Table 6**  Click here for additional data file
Genes (16): ATG5 BCAP31 CDKN2A CSNK2A2 DYNC1I1 FNTA MVB12A MVB12B NLRP1 PRKN RRAGA STK24 TSG101 VDAC1 VPS37C YWHAQ

Column: Table_6.xlsx-autophagy_index-2_Coefficients_of_genes_for_autophagy_index
Caption: model, respectively. The coefficients of the genes to construct respective indices were shown in **Supplemental Table 6**  Click here for additional data file
Genes (10): ATG5 CSNK2A2 DYNC1I1 MVB12A MVB12B PRKN RRAGA TSG101 VDAC1 VPS37C

Column: Table_6.xlsx-apoptosis_index-3_Coefficients_of_genes_for_apoptosis_index
Caption: model, respectively. The coefficients of the genes to construct respective indices were shown in **Supplemental Table 6**  Click here for additional data file
Genes (5): BCAP31 CDKN2A FNTA STK24 YWHAQ

Column: Table_9.xlsx-Sheet1-Table_S9_Differentially_expressed_genes_between_high_CDI_and_low_CDI_subgroups_in_HPV_negative_HNSCC
Caption: upregulated and 237 genes were downregulated in high CDI subgroup ( Figure 5A and **Supplemental Table 9**)  Click here for additional data file
Genes (287): ABCC12 ACER1 ADAM29 ADARB2 AGTR2 AICDA AIPL1 AIRE ALKAL2 ALX3 AMY2A APOBEC4 ARG1 ARK2C ASCL4 B3GALT5 BFSP2 BLK BPIFB2 BTLA C10orf105 C1QL2 C1QTNF4 C8orf74 CA6 CALHM3 CBLN2 CCDC169-SOHLH2 CCER2 CCKAR CCKBR CCL25 CD19 CD27 CD79A CD8B CD8B2 CDKN2A CEACAM16 CEACAM7 CES5A CGB2 CIMIP2C CLDN10 CLGN CNR2 COL6A5 COLEC11 CPLX2 CR2 CRIP3 CSH2 CTCFL CXCR5 CXorf65 CYP2E1 CYP4A22 CYP4F12 CYP4Z1 DBX2 DDC DDX25 DMRTA2 DNMT3L DPPA2 DRGX EZHIP FABP4 FAM153A FAM3B FCAMR FCER2 FCN2 FCRL1 FCRL2 FCRL3 FCRL4 FCRL5 FGF17 FGF3 FKBP6 FLG FLG2 FMN2 FOXD3 FOXI2 FOXJ1 FRMD1 FYB2 GABRA5 GARIN5B GBX1 GFI1B GPHA2 GPR31 GRIN2A GSTA1 GZMH GZMK HCAR1 HEPACAM HMX2 HOXC12 HS3ST4 HS3ST6 HTR3B IDO2 IGLL1 IGLL5 IL17RB IL17REL IL2 IL21 INSM1 IZUMO1R KASH5 KCNA2 KCNB2 KCNJ10 KEL KIF1A KIF25 KIR3DL1 KIR3DL2 KLHL4 KLK14 KLKB1 KLRC2 KLRC4-KLRK1 KLRK1 KPLCE KPRP KRT24 KRT36 KRT38 KRTAP5-4 KRTAP9-4 KRTAP9-8 LCE1A LCE1F LCE2C LCE2D LCE3A LCE3B LHFPL4 LIM2 LRRTM3 MAEL MAGEA10 MAGEB2 MAGEC1 MAJIN MAL MC4R MEI1 MGAT3 MORC1 MRGPRX1 MROH2A MS4A1 MUC19 MUC22 MUC7 MUCL3 MYB MYO3A MZB1 NEFH NGB NKX2-3 NOBOX NOG NOS2 NPFFR2 NPHS2 NPPC NPY NR5A1 NRSN1 NUGGC NXPE4 OCA2 OLFM4 OR2I1 OR51B5 PAGE2B PAGE5 PAK3 PAX1 PCDHGB6 PFN3 PGC PHOX2A PLA2G2D PNMA6E PNOC PRAC1 PRH2 PRR4 PTX4 PYDC1 REG4 REN RFPL1 RHOXF1 RIMS4 RLN3 RPTN RSPO4 RTL1 RTP5 RUFY4 SCML4 SERPINA12 SERPINB12 SERPINI2 SFTPC SHCBP1L SHISA8 SHISA9 SI SIGLEC11 SLC17A3 SLC18A3 SLC22A11 SLC28A2 SLC6A20 SLURP1 SMC1B SMR3B SOWAHA SOX14 SPATA21 SPIB SPIC SPINK7 SPOCK2 SPOCK3 SRARP STAG3 STATH SYCE1 SYCP2 SYN2 SYT10 SYT14 TAAR1 TAC1 TAC3 TAF7L TAFA4 TBC1D3E TCIM TCP11 TDRD1 TDRD15 TEDDM1 TFPI2 TGM3 THSD7B TLR10 TMEM190 TMEM210 TMPRSS11B TMPRSS15 TNFRSF13B TNFRSF17 TRIM49 TTN UPB1 USP26 VCAM1 VSTM2A WDR87 XAGE3 XCR1 XKR4 ZAP70 ZBBX ZBTB8B ZFR2 ZG16B ZMAT1 ZNF541 ZNF80 ZNF831 ZPBP2

Column: Table_5.xlsx-Gene_set_of_apoptosis-1_273_apoptosis-related_genes
Caption: pyroptosis-related genes were used in the following analyses. Above gene sets were shown in **Supplemental Table 5**  Click here for additional data file
Genes (271): ACIN1 ADD1 AIFM1 AKT1 AKT2 AKT3 APAF1 APC APIP APPL1 ARHGAP10 ATM AVEN BAD BAK1 BAX BBC3 BCAP31 BCL2 BCL2L1 BCL2L11 BCL2L2 BID BIRC2 BIRC3 BIRC5 BMF BMX BNIP3L BOK C1QBP CAPN1 CAPN2 CARD8 CASP1 CASP10 CASP2 CASP3 CASP4 CASP6 CASP7 CASP8 CASP9 CD14 CDH1 CDKN2A CFLAR CHP1 CHP2 CHUK CLSPN CRADD CSF2RB CTNNB1 CYCS DAPK1 DAPK2 DAPK3 DBNL DCC DFFA DFFB DIABLO DNM1L DSG1 DSG2 DSG3 DSP DYNLL1 DYNLL2 E2F1 ENDOD1 ENDOG EXOG FADD FAS FASLG FNTA GAS2 GSDMD GSDME GSN GZMB H1-0 H1-1 H1-2 H1-3 H1-4 H1-5 HELLS HMGB1 HMGB2 HRK IGF1 IGF1R IGF2 IKBKB IKBKG IL1A IL1B IL1R1 IL1RAP IL3 IL3RA IRAK1 IRAK2 IRAK3 IRAK4 IRF1 IRF2 IRF3 IRF4 IRF5 IRF6 IRF7 JUN KPNA1 KPNB1 LMNA LMNB1 LTA LY96 MAGED1 MAP2K4 MAP3K1 MAP3K14 MAPK1 MAPK10 MAPK3 MAPK8 MAPT MCL1 MDM2 MYC MYD88 NFKB1 NFKBIA NFKBIB NFKBIE NGF NMT1 NTRK1 OCLN OMA1 OPA1 PAK2 PIK3CA PIK3CB PIK3CD PIK3CG PIK3R1 PIK3R2 PIK3R3 PIK3R5 PKP1 PLEC PMAIP1 PPP1R13B PPP3CA PPP3CB PPP3CC PPP3R1 PPP3R2 PRF1 PRKACA PRKACB PRKACG PRKAR1A PRKAR1B PRKAR2A PRKAR2B PRKCD PRKCQ PRKX PSMA1 PSMA2 PSMA3 PSMA4 PSMA5 PSMA6 PSMA7 PSMA8 PSMB1 PSMB10 PSMB11 PSMB2 PSMB3 PSMB4 PSMB5 PSMB6 PSMB7 PSMB8 PSMB9 PSMC1 PSMC2 PSMC3 PSMC4 PSMC5 PSMC6 PSMD1 PSMD10 PSMD11 PSMD12 PSMD13 PSMD14 PSMD2 PSMD3 PSMD4 PSMD5 PSMD6 PSMD7 PSMD8 PSMD9 PSME1 PSME2 PSME3 PSME4 PSMF1 PTK2 RELA RIPK1 ROCK1 RPS27A SATB1 SCAF11 SEM1 SEPTIN4 SFN SPTAN1 STAT3 STK24 STK26 TFDP1 TFDP2 TICAM1 TICAM2 TJP1 TJP2 TLR4 TNF TNFRSF10A TNFRSF10B TNFRSF10C TNFRSF10D TNFRSF1A TNFRSF1B TNFRSF21 TNFRSF25 TNFSF10 TP53 TP53BP2 TP63 TP73 TRADD TRAF1 TRAF2 TRAF3 UACA UBA52 UBB UBC UNC5A UNC5B VIM XIAP YWHAB YWHAE YWHAG YWHAH YWHAQ YWHAZ

Column: Table_5.xlsx-Gene_set_of_autophagy-2_153_autophagy-related_genes
Caption: pyroptosis-related genes were used in the following analyses. Above gene sets were shown in **Supplemental Table 5**  Click here for additional data file
Genes (153): AKT1S1 AMBRA1 ARL13B ATG10 ATG101 ATG12 ATG13 ATG14 ATG16L1 ATG3 ATG4A ATG4B ATG4C ATG4D ATG5 ATG7 ATG9A ATG9B ATM BECN1 CETN1 CFTR CHMP2A CHMP2B CHMP3 CHMP4A CHMP4B CHMP4C CHMP6 CHMP7 CSNK2A1 CSNK2A2 CSNK2B DEPTOR DYNC1H1 DYNC1I1 DYNC1I2 DYNC1LI1 DYNC1LI2 DYNLL1 DYNLL2 EEF1A1 EPAS1 FUNDC1 GABARAP GABARAPL1 GABARAPL2 GFAP HBB HDAC6 HSF1 HSP90AA1 HSP90AB1 HSPA8 IFT88 LAMP2 LAMTOR1 LAMTOR2 LAMTOR3 LAMTOR4 LAMTOR5 MAP1LC3A MAP1LC3B MAP1LC3C MFN1 MFN2 MLST8 MTERF3 MTMR14 MTMR3 MTOR MVB12A MVB12B NBR1 PARK7 PCNT PEX5 PGAM5 PIK3C3 PIK3R4 PINK1 PLIN2 PLIN3 PRKAA1 PRKAA2 PRKAB1 PRKAB2 PRKAG1 PRKAG2 PRKAG3 PRKN RB1CC1 RHEB RNASE1 RPS27A RPTOR RRAGA RRAGB RRAGC RRAGD SLC38A9 SQSTM1 SRC TOMM20 TOMM22 TOMM40 TOMM5 TOMM6 TOMM7 TOMM70 TSC1 TSC2 TSG101 TUBA1A TUBA1B TUBA1C TUBA3C TUBA3D TUBA3E TUBA4A TUBA4B TUBA8 TUBAL3 TUBB1 TUBB2A TUBB2B TUBB3 TUBB4A TUBB4B TUBB6 TUBB8 TUBB8B UBA52 UBAP1 UBB UBC UBE2N UBE2V1 ULK1 USP30 UVRAG VCP VDAC1 VIM VPS28 VPS37A VPS37B VPS37C VPS37D WDR45 WDR45B WIPI1 WIPI2

Column: Table_5.xlsx-Gene_set_of_pyroptosis-3_42_pyroptosis-related_genes
Caption: pyroptosis-related genes were used in the following analyses. Above gene sets were shown in **Supplemental Table 5**  Click here for additional data file
Genes (42): AIM2 APIP BAK1 BAX CASP1 CASP3 CASP4 CASP5 CASP8 CHMP2A CHMP2B CHMP3 CHMP4A CHMP4B CHMP4C CHMP6 CHMP7 CYCS DHX9 ELANE GSDMA GSDMB GSDMC GSDMD GSDME GZMA GZMB HMGB1 IL18 IL1A IL1B IRF1 IRF2 NAIP NLRC4 NLRP1 NLRP6 NLRP9 TP53 TP63 TREM2 ZBP1

Column: Table_5.xlsx-434_combined_genes-4_434_combined_autophagy_apoptosis_and_pyroptosis-related_genes
Caption: pyroptosis-related genes were used in the following analyses. Above gene sets were shown in **Supplemental Table 5**  Click here for additional data file
Genes (432): ACIN1 ADD1 AIFM1 AIM2 AKT1 AKT1S1 AKT2 AKT3 AMBRA1 APAF1 APC APIP APPL1 ARHGAP10 ARL13B ATG10 ATG101 ATG12 ATG13 ATG14 ATG16L1 ATG3 ATG4A ATG4B ATG4C ATG4D ATG5 ATG7 ATG9A ATG9B ATM AVEN BAD BAK1 BAX BBC3 BCAP31 BCL2 BCL2L1 BCL2L11 BCL2L2 BECN1 BID BIRC2 BIRC3 BIRC5 BMF BMX BNIP3L BOK C1QBP CAPN1 CAPN2 CARD8 CASP1 CASP10 CASP2 CASP3 CASP4 CASP5 CASP6 CASP7 CASP8 CASP9 CD14 CDH1 CDKN2A CETN1 CFLAR CFTR CHMP2A CHMP2B CHMP3 CHMP4A CHMP4B CHMP4C CHMP6 CHMP7 CHP1 CHP2 CHUK CLSPN CRADD CSF2RB CSNK2A1 CSNK2A2 CSNK2B CTNNB1 CYCS DAPK1 DAPK2 DAPK3 DBNL DCC DEPTOR DFFA DFFB DHX9 DIABLO DNM1L DSG1 DSG2 DSG3 DSP DYNC1H1 DYNC1I1 DYNC1I2 DYNC1LI1 DYNC1LI2 DYNLL1 DYNLL2 E2F1 EEF1A1 ELANE ENDOD1 ENDOG EPAS1 EXOG FADD FAS FASLG FNTA FUNDC1 GABARAP GABARAPL1 GABARAPL2 GAS2 GFAP GSDMA GSDMB GSDMC GSDMD GSDME GSN GZMA GZMB H1-0 H1-1 H1-2 H1-3 H1-4 H1-5 HBB HDAC6 HELLS HMGB1 HMGB2 HRK HSF1 HSP90AA1 HSP90AB1 HSPA8 IFT88 IGF1 IGF1R IGF2 IKBKB IKBKG IL18 IL1A IL1B IL1R1 IL1RAP IL3 IL3RA IRAK1 IRAK2 IRAK3 IRAK4 IRF1 IRF2 IRF3 IRF4 IRF5 IRF6 IRF7 JUN KPNA1 KPNB1 LAMP2 LAMTOR1 LAMTOR2 LAMTOR3 LAMTOR4 LAMTOR5 LMNA LMNB1 LTA LY96 MAGED1 MAP1LC3A MAP1LC3B MAP1LC3C MAP2K4 MAP3K1 MAP3K14 MAPK1 MAPK10 MAPK3 MAPK8 MAPT MCL1 MDM2 MFN1 MFN2 MLST8 MTERF3 MTMR14 MTMR3 MTOR MVB12A MVB12B MYC MYD88 NAIP NBR1 NFKB1 NFKBIA NFKBIB NFKBIE NGF NLRC4 NLRP1 NLRP6 NLRP9 NMT1 NTRK1 OCLN OMA1 OPA1 PAK2 PARK7 PCNT PEX5 PGAM5 PIK3C3 PIK3CA PIK3CB PIK3CD PIK3CG PIK3R1 PIK3R2 PIK3R3 PIK3R4 PIK3R5 PINK1 PKP1 PLEC PLIN2 PLIN3 PMAIP1 PPP1R13B PPP3CA PPP3CB PPP3CC PPP3R1 PPP3R2 PRF1 PRKAA1 PRKAA2 PRKAB1 PRKAB2 PRKACA PRKACB PRKACG PRKAG1 PRKAG2 PRKAG3 PRKAR1A PRKAR1B PRKAR2A PRKAR2B PRKCD PRKCQ PRKN PRKX PSMA1 PSMA2 PSMA3 PSMA4 PSMA5 PSMA6 PSMA7 PSMA8 PSMB1 PSMB10 PSMB11 PSMB2 PSMB3 PSMB4 PSMB5 PSMB6 PSMB7 PSMB8 PSMB9 PSMC1 PSMC2 PSMC3 PSMC4 PSMC5 PSMC6 PSMD1 PSMD10 PSMD11 PSMD12 PSMD13 PSMD14 PSMD2 PSMD3 PSMD4 PSMD5 PSMD6 PSMD7 PSMD8 PSMD9 PSME1 PSME2 PSME3 PSME4 PSMF1 PTK2 RB1CC1 RELA RHEB RIPK1 RNASE1 ROCK1 RPS27A RPTOR RRAGA RRAGB RRAGC RRAGD SATB1 SCAF11 SEM1 SEPTIN4 SFN SLC38A9 SPTAN1 SQSTM1 SRC STAT3 STK24 STK26 TFDP1 TFDP2 TICAM1 TICAM2 TJP1 TJP2 TLR4 TNF TNFRSF10A TNFRSF10B TNFRSF10C TNFRSF10D TNFRSF1A TNFRSF1B TNFRSF21 TNFRSF25 TNFSF10 TOMM20 TOMM22 TOMM40 TOMM5 TOMM6 TOMM7 TOMM70 TP53 TP53BP2 TP63 TP73 TRADD TRAF1 TRAF2 TRAF3 TREM2 TSC1 TSC2 TSG101 TUBA1A TUBA1B TUBA1C TUBA3C TUBA3D TUBA3E TUBA4A TUBA4B TUBA8 TUBAL3 TUBB1 TUBB2A TUBB2B TUBB3 TUBB4A TUBB4B TUBB6 TUBB8 TUBB8B UACA UBA52 UBAP1 UBB UBC UBE2N UBE2V1 ULK1 UNC5A UNC5B USP30 UVRAG VCP VDAC1 VIM VPS28 VPS37A VPS37B VPS37C VPS37D WDR45 WDR45B WIPI1 WIPI2 XIAP YWHAB YWHAE YWHAG YWHAH YWHAQ YWHAZ ZBP1
